Source: Rummagene, which extracts columns of genes from supplementary tables. Genes are given as human symbols even where the study used another organism, and not in the table's order.

Genes (6): C4A C6 C2 C5 C3 C7
Column: 41598_2024_Article_60339.nxml-Table_3-Measured_T_C

Paper: PMC11055888
